Paper: PMC7899452 (part 2 of 4)
Gene lists read by software from the paper's tables and supplementary files (Rummagene). Names were converted to human gene symbols, whatever the organism studied; row order is not kept.

Column: media-5.xlsx-Squamous_Cells_all-Unnamed_6
Caption: compared both high-level “coarse” cell types, and “detailed” cell subsets (Figure 3A, Supplementary Figure **4**)
Genes (97): AGR2, AHNAK2, ALDH3A1, AQP3, ATP5F1E, BEST1, C3, CALM2, CALR, CANX, CARHSP1, CCDC80, CD24, CD46, CD55, CD59, CEACAM7, CEBPD, COXFA4L3, CPA4, CSTB, CXCL17, CYP4B1, DHCR24, DSG2, EEIG1, ELOB, ERO1A, FCGBP, FTH1, FTL, GBP1, GLUL, GNE, GRN, GSTP1, HDLBP, HES2, HSP90B1, KATNBL1, KLK8, KRT16, KRT17, KRT19, KRT4, KRT6A, KRT6C, LAMC2, LCN2, LRG1, MSLN, MUC1, MUC16, MX1, NABP1, NAPRT, NR4A2, NTN4, PDZK1IP1, PLAT, POR, PRDX5, PTTG1IP, RAC1, RHOC, RNF19A, RSPH1, S100A12, S100A4, S100A7, S100A8, S100A9, SAA1, SAA2, SDR16C5, SERF2, SERINC2, SERPINB1, SERPINB3, SERPINB4, SLC38A2, SLC5A3, SPRR1B, SPRR2D, SYNGR2, TGM2, TIMP3, TMEM160, TMSB10, TRIOBP, TSPAN1, TXNIP, UACA, UQCRQ, VEGFA, WARS1, YWHAE

Column: media-5.xlsx-T_Cells_all-Unnamed_6
Caption: compared both high-level “coarse” cell types, and “detailed” cell subsets (Figure 3A, Supplementary Figure **4**)
Genes (150): ACAP1, ACTB, ACTG1, ADAR, AHNAK, AHSA1, APOBEC3G, APOL6, ARHGAP30, ARPC2, ARRDC3, ATF3, ATF4, ATP2A2, ATP5F1B, B2M, BCL2L11, BRD2, CALR, CANX, CBX4, CD3D, CD74, CDV3, CFLAR, CIRBP, CLK1, CORO1A, CSRNP1, DEDD2, DNAJB1, DUSP4, DYNLL1, EEF1D, EEF2, EHD1, EIF2AK2, EIF4A3, EIF4G2, ENO1, EZR, FAM107B, FAM53C, FLNA, FOS, GADD45B, GAPDH, GBP1, GBP2, GNAS, GNLY, GTF2B, GZMA, GZMB, HAPSTR1, HCLS1, HLA-A, HLA-B, HLA-C, HLA-E, HLA-F, HNRNPA2B1, HNRNPH1, HSP90AA1, HSP90AB1, HSP90B1, HSPA1B, HSPA5, HSPA6, HSPA8, HSPH1, ID2, IER5, IFI16, IFI44L, IFI6, IFITM2, IKZF3, IL2RB, IRS2, ISG15, ISG20, ITGAL, IVNS1ABP, JUN, KLF2, KLF6, LAG3, LCK, LCP1, LCP2, LDHA, LNPEP, LPIN2, MCL1, MX1, MYL6, MYLIP, NACA, NFKBIA, NOP56, NUCLEOLIN, OAZ1, ODC1, PABPC1, PNP, PPP1R15A, PPP1R16B, PREX1, PRF1, PRNP, PSMB4, PSMB9, PSME1, PSTPIP1, RAC2, RHOA, RNF213, RYBP, SAMD9L, SAP18, SARAF, SEMA4D, SERTAD1, SLA, SLAMF7, SNRNP200, SP100, SQSTM1, SRGN, STAT1, STK17A, STOM, SUN2, TAGAP, TAP1, TLN1, TMBIM6, TMSB10, TOP1, TUBA4A, TUBB4B, TXNIP, UBA52, UBB, UBC, VCP, VIM, XAF1, ZC3HAV1

Column: media-5.xlsx-AZGP1_high_Goblet_Cells-Unnamed_6
Caption: compared both high-level “coarse” cell types, and “detailed” cell subsets (Figure 3A, Supplementary Figure **4**)
Genes (59): ACTB, AGR2, AKR1A1, AQP5, ASRGL1, AZGP1, C1orf116, C3, CAPN13, CAPNS1, CCDC69, CD36, CYP1B1, CYP4B1, DHCR24, EIF3A, EIF3K, ENO1, EPAS1, FUT2, GALNT7, GLUL, GUK1, HDLBP, HLA-DRB1, HSP90AB1, HSPA8, IFITM2, KRT18, KRT19, LCN2, LDHA, MLEC, MSLN, NIBAN1, OAZ1, P4HB, PI3, PLEKHS1, PRRC2B, PSCA, RARRES1, S100A8, S100A9, S100P, SAA1, SCD, SELENBP1, SERF2, SERPINB3, SLC44A4, SORD, TJP3, TSPAN1, TUBB, UPF1, UQCRQ, VAMP8, XBP1

Column: media-5.xlsx-BEST4_high_Cilia_high_Ciliated-Unnamed_6
Caption: compared both high-level “coarse” cell types, and “detailed” cell subsets (Figure 3A, Supplementary Figure **4**)
Genes (18): ABCA13, BTNL9, CFAP70, ETV6, GRAMD2A, IFI44, IFI44L, IFI6, MX1, PARP14, PIGR, PROM1, RNF213, STAT2, TBC1D8, TNFAIP2, TOGARAM2, WDR6

Column: media-5.xlsx-Early_Resp_FOXJ1_high_Ciliated-Unnamed_6
Caption: compared both high-level “coarse” cell types, and “detailed” cell subsets (Figure 3A, Supplementary Figure **4**)
Genes (77): ABCA13, ACADM, ACTB, ACTG1, AGR3, AHNAK2, ALDH1A1, ATP5PB, B9D1, C12orf75, CIMAP1B, CTSH, CWH43, CXCL17, DAZAP1, DDX24, DDX3Y, DNAAF1, DNAH5, DYNLT4, EGR1, EIF5A, ELF3, EPPIN, F11R, FKBP5, FTO, FUS, GAPVD1, GRAMD2B, GSTA2, HOMER2, HSD17B13, IFI44L, IFITM1, IGFBP2, IL33, ISG15, LRRC36, MAPK15, METTL27, NDUFB9, NFE2L2, OMG, PIGR, PLAC8, PROM1, PROS1, PRSS23, PSMB3, RAB34, RBM3, RHBDD2, RYR3, S100A11, SAT1, SCO2, SERPINB1, SFPQ, SLC6A6, SNTB1, SPON2, STOM, TBC1D8, TDRD1, TFCP2L1, TMEM14B, TMEM154, TMEM67, TNFAIP2, TPR, TSC22D3, TUBA1A, UGT2A1, USF1, VIM, ZNF326

Column: media-5.xlsx-Early_Response_Secretory_Cells-Unnamed_6
Caption: compared both high-level “coarse” cell types, and “detailed” cell subsets (Figure 3A, Supplementary Figure **4**)
Genes (204): ADAR, ADH7, ADIRF, AHI1, AKR1C2, ALDH1A1, ALDH3A1, ALOX15, ALOX15B, ANKRD36C, ANP32B, APOL1, APOL6, APP, AQP3, AQP5, ARHGAP18, ARRDC2, ASS1, ATP1A1, ATP7B, AXIN2, B3GALT5, BST2, C6orf132, CAST, CCDC80, CCDC88C, CCN1, CCND1, CD151, CD82, CEACAM5, CEACAM6, CELF2, CFD, CLEC7A, CMPK2, CMYA5, CPLANE1, CTSS, CYLD, CYP2A13, CYP2A6, CYP2S1, CYP4B1, DDX60, DDX60L, DEPTOR, DHCR24, DHCR7, DHRS3, DUSP1, DUSP2, DUSP6, EFHD2, EIF2AK2, EPSTI1, ETV6, F2R, FAM107B, FBP1, FBXW4, FDFT1, FKBP5, FLNB, FLT1, GALNT5, GLUL, GPX2, HCAR2, HCAR3, HDAC5, HERC6, HLA-DRB5, HMGCS1, HSD11B2, IDI1, IFI27, IFI44, IFI44L, IFI6, IFIH1, IFIT1, IFIT3, IFITM1, IFITM2, IFITM3, IGFBP3, ISG15, ITGB8, KIF1C, KRT24, KRT4, LAP3, LDLR, LGALS9, LMO7, LRRC26, LY6E, MACC1, MAFF, MDK, MSMB, MSMO1, MUC4, MX1, MX2, MYOF, NDFIP1, NFE2L2, NINJ1, NLRC5, NQO1, NR4A1, NSMCE4A, NUCLEOLIN, OAS1, OAS2, OAS3, OGFRL1, OPTN, PADI1, PARP14, PARP9, PDE4DIP, PDK4, PER3, PGD, PHACTR2, PI3, PLAAT4, PLSCR1, PLXNB1, PNISR, PPARGC1A, PRDX1, PSME1, PSME2, PTGES, PTGS2, PTMA, PTPRZ1, RBM25, RBM3, RCC2, RESF1, RIGI, RNF213, RSAD2, S100A10, S100A16, S100A4, SACK1D, SAMD9, SAMD9L, SCNN1B, SCNN1G, SDC1, SECTM1, SERPINF1, SH3RF1, SLC12A2, SLC26A2, SLC28A3, SLC6A14, SLC6A6, SLC6A8, SLFN5, SLK, SMCHD1, SORD, SP100, SPRR3, SQLE, ST8SIA4, STAT1, STAT2, STEAP3, TAP1, TAPBP, TCERG1, TCIM, TENT5C, TFCP2L1, TGM2, TM4SF1, TMOD3, TNFAIP2, TNFSF10, TP53I11, TP53I3, TPR, TRIB2, TRIM22, TSC22D3, TYMP, UBE2L6, VPS13C, WARS1, XAF1, XBP1, ZBTB16, ZNFX1

Column: media-5.xlsx-FOXJ1_high_Ciliated_Cells-Unnamed_6
Caption: compared both high-level “coarse” cell types, and “detailed” cell subsets (Figure 3A, Supplementary Figure **4**)
Genes (90): ACACA, ACTG1, AGR2, AHNAK2, ANXA4, APBB1, APOD, ARL3, BAIAP3, C1orf87, CARS1, CCDC190, CDKN1A, CFAP100, CFAP263, CFAP45, CFAP53, CKB, COBL, CYB5A, CYP4B1, DDX3Y, DNAAF11, DNAJA1, DNALI1, DRC1, DTHD1, ENKUR, ERBB4, ERP29, FAM216B, FHAD1, FKBP5, FTH1, FTO, GSTA2, HEATR5B, HNRNPC, HOATZ, HSP90AA1, HSP90AB1, HSPA4, HSPA8, IFT54, IGFBP5, IL33, IL5RA, KRT18, LDLRAD1, MAP1A, MAP6, MAPK15, MAPK8IP1, MGLL, MPC2, MYH10, NELL2, NFE2L1, NFX1, NLRP1, OAZ1, OSBPL6, P4HA2, PBXIP1, PDCD6IP, PEX6, PIGR, PLEKHB1, PPIL6, PPP1R16A, PROM1, PTPRT, RBM3, RIBC1, RSPH1, RYR3, SAMD15, SAMHD1, SFPQ, SLC44A4, SLC6A6, SLPI, SMC1A, SOD1, STEAP3, STMND1, STOM, TBC1D8, UCHL1, ZNF106

Column: media-5.xlsx-MUC5AC_high_Goblet_Cells-Unnamed_6
Caption: compared both high-level “coarse” cell types, and “detailed” cell subsets (Figure 3A, Supplementary Figure **4**)
Genes (45): ADAR, AHI1, CP, DDX24, DDX60, EIF2AK2, EPSTI1, FAM107B, FER1L6, GK5, HERC6, IFI27, IFI44, IFI44L, IFI6, IFIT1, IFIT3, ISG15, LMO7, MTUS1, MX1, MX2, OAS2, PARP14, PARP9, PDXDC1, PLEKHH1, RBM25, RIGI, RNF213, S100A9, SFPQ, SLC28A3, SP100, STAT1, STAT2, TCF25, TNFAIP2, TNFSF10, TRIM22, TRIP12, UBA6, USP15, XAF1, XRN1

Column: media-5.xlsx-Interferon_Responsive_Ciliated-Unnamed_6
Caption: compared both high-level “coarse” cell types, and “detailed” cell subsets (Figure 3A, Supplementary Figure **4**)
Genes (346): ABCA13, ACTB, ACTG1, ADAR, ADH7, AGRN, AKR1B10, AKR1C2, ALDH1A1, ALDH3A1, ANKRD28, ANKRD54, ANXA1, ANXA11, AP2B1, APEX1, APLP2, APOL1, APOL6, APP, AQP3, ARHGAP32, ARMH1, ASRGL1, ATF4, ATP12A, ATP1A1, ATP1B1, ATP2B1, ATP6V0A2, ATP6V0A4, B3GNT5, B3GNT7, BDH1, BRD2, BTNL9, BUD23, CACYBP, CAMSAP1, CAPN2, CBR1, CBR3, CCDC88C, CCN2, CCNL1, CCPG1, CD38, CDCP1, CDH1, CELSR1, CEP170B, CES1, CFAP119, CFAP53, CFLAR, CHST9, CIRBP, CLDN1, CLINT1, CLUH, CMPK2, CPEB4, CRACR2B, CSNK1G2, CTNNAL1, CTNNB1, CTSB, CTSH, CTSS, CXCL17, CYB561A3, DDX24, DDX42, DDX5, DDX60, DIAPH1, DIAPH2, DLG5, DNAAF1, DNHD1, DRC3, DSP, DTX3L, DUOX2, DUOXA1, DUS1L, DYNC1H1, EEF2K, EHD4, EIF2AK2, EIF4G2, EIF5, ELF3, EPCAM, EPSTI1, ESRRA, ETV6, EXOC3, EZR, FAM107B, FRMD4B, FUS, GAPDH, GBP1, GBP4, GBP5, GCLC, GCLM, GGT6, GLUL, GNA14, GOLM2, GPX2, GRHL2, GSN, GSR, GSTA1, GSTA2, HAPSTR1, HDGF, HELZ2, HERC6, HIPK2, HK1, HLA-C, HLA-E, HLA-F, HMGXB3, HNRNPD, HNRNPDL, HNRNPK, HNRNPR, HSP90AA1, HSPA8, HSPB1, IDI1, IDS, IFI16, IFI27, IFI44, IFI44L, IFI6, IFIH1, IFIT1, IFIT3, IFITM1, IFITM2, IFITM3, IFT172, IFT38, ILF3, IRF1, ISG15, ISG20, ITM2B, JAK2, JUN, KIAA0232, KIAA1217, KIF2A, KLF4, KLF6, LAMP3, LAP3, LARP1, LCN2, LGALS3BP, LIMK2, LMO7, LPGAT1, LRP10, LRRC74B, LY6E, LYN, LYPD2, LZTFL1, MACC1, MAP3K2, MARK3, MDM2, METRN, MKRN1, MTUS1, MUC1, MX1, MX2, MYL12A, MYL12B, MYO1B, MYO5B, MYOF, NDRG2, NHSL3, NUCLEOLIN, OAS1, OAS2, OAS3, OASL, OGFR, OPTN, OSBPL2, OXTR, PALLD, PARP12, PARP14, PARP9, PDIA3, PDXDC1, PEBP1, PELI1, PER1, PERP, PFKP, PGD, PIAS3, PIGR, PLAAT3, PLAAT4, PLAC8, PLEKHA4, PLSCR1, PLXNB1, PLXNB2, POLR2A, POMT2, PPM1L, PPP1CB, PPP1R15A, PRDX1, PRKAR1A, PROM1, PRPF8, PRR14L, PRSS23, PSMB3, PSMB9, PSME2, PSME4, PYGL, RAB31, RBM25, RBM3, RBM47, RBM5, RBP1, REC8, RERE, RHBDD2, RHOA, RHOU, RIGI, RNF19A, RNF213, RP1, RSAD2, RTP4, S100A8, S100A9, SAA1, SAMD9, SAMD9L, SAT1, SCO2, SDC4, SEC63, SERPINB1, SERPING1, SF3B1, SFPQ, SGSM2, SHISA5, SLC23A2, SLC25A3, SLC25A6, SLC26A2, SLC2A1, SLC37A1, SLC4A11, SLC6A6, SLFN5, SMG7, SNRNP200, SOD2, SORT1, SP100, SP110, SPARCL1, SPG7, SPTBN1, SRSF2, SRSF3, SRSF5, ST6GALNAC1, STARD7, STAT1, STAT2, STAT3, STING1, STOM, SWAP70, TACSTD2, TALDO1, TAP1, TAPBP, TBC1D8, TCERG1, TMC5, TMEM123, TMEM190, TMEM245, TMEM45B, TMEM67, TMT1A, TNFAIP2, TNFRSF19, TPGS2, TRAF4, TRAK1, TRAP1, TRIM2, TRIM22, TRIM69, TRIM8, TSPAN3, TTC21A, TXNIP, TXNRD1, UACA, UBC, UBE2L6, UBR4, UBR5, UCP2, UNC93B1, UTRN, WARS1, WDR1, WDR26, WDR90, XAF1, XRCC5, XRN1, YWHAZ, ZFAND5, ZNF664, ZNFX1

Column: media-5.xlsx-SCGB1A1_high_Goblet_Cells-Unnamed_6
Caption: compared both high-level “coarse” cell types, and “detailed” cell subsets (Figure 3A, Supplementary Figure **4**)
Genes (7): BPIFA1, GPX2, IFI44, IFI6, MX1, SCGB1A1, SERPINB3

Column: media-5.xlsx-SERPINB11_high_Secretory_Cells-Unnamed_6
Caption: compared both high-level “coarse” cell types, and “detailed” cell subsets (Figure 3A, Supplementary Figure **4**)
Genes (135): ABCA13, ACTB, ADAM28, AHR, ANXA1, APRT, AQP5, ARHGDIB, ASS1, ATP5MC1, ATP5ME, ATP5MF, ATP5PO, BHLHE40, BPIFA1, C19orf33, CAP1, CBX3, CCN1, CD55, CD9, CDC42, CLDN7, CLIC1, COX5B, COX6A1, COX6B1, COX7A2, COX7B, COXFA4, CPLANE1, CSTA, CTSD, CXCL8, DHCR24, DNAJB1, DSG2, DUSP1, DUSP5, EEF1A1, EEF2, EIF1, ELF3, ELOB, ENO1, F3, FTH1, FTL, GAPDH, GDI2, GLUL, GSR, GSTP1, H1-0, H2AZ1, H3-3B, HEBP2, HES1, HINT1, HNRNPA1, HNRNPK, HSPA1A, HSPB1, IER2, JUN, JUNB, JUND, KLF6, KRT23, KRT24, KRT7, KRT8, LTAP1, MIF, MORF4L1, MYL6, NCOA7, NDUFA13, NDUFA6, NDUFB2, NFKBIA, NPM1, PABPC1, PFN1, PKM, PLK2, PPDPF, PPIB, PPP1CA, PPP1CB, PPP1R15A, PRDX1, PRSS23, PSAP, PSMA7, PSMB6, PTMA, PTTG1IP, RAB10, RAC1, RBM3, RND3, S100A11, S100A14, S100A9, SAA1, SAA2, SERF2, SERPINB4, SET, SLC25A5, SLC38A2, SLIRP, SOCS3, SPTSSA, SRSF3, STAT1, SYNE2, TAGLN2, TKT, TMA7, TMED2, TMSB4X, TPI1, TPM4, TXN, UBB, UBC, UQCR10, UQCR11, UQCRQ, VAMP8, YBX1, YWHAE, ZFP36

Column: media-5.xlsx-CCL5_high_Squamous_Cells-Unnamed_6
Caption: compared both high-level “coarse” cell types, and “detailed” cell subsets (Figure 3A, Supplementary Figure **4**)
Genes (94): AGR2, AHNAK, AHNAK2, ALCAM, ANXA1, ANXA2, ATP1A1, ATP1B1, ATP5IF1, B2M, BPIFB1, CALM1, CALM2, CANX, CAPN2, CAPS, CCDC80, CCL5, CCN1, CD24, CD55, CD59, CDHR3, CDKN1A, CIB1, CKB, CLDN4, CLU, COXFA4L3, CTSD, CYP4B1, DHCR24, DSP, DUSP1, ELF3, EZR, F3, FAM216B, FOS, FTH1, FTL, GDF15, GLUL, GNAS, GPRC5A, GSTP1, H3-3B, HLA-A, HLA-B, HSP90AA1, HSPA1A, HSPA1B, KLF5, KRT17, KRT19, KRT23, KRT24, KRT6A, KRT7, LCN2, LGALS3, MUC1, MUC16, MUC4, MYL6, PPL, PRDX5, PSAP, PSCA, RSPH1, S100A8, S100A9, S100P, SAA1, SAT1, SERF2, SERPINB3, SLC44A4, SLPI, SOD1, SPMIP6, SPRR1B, TACSTD2, TMBIM6, TMEM59, TPM4, TPPP3, TPT1, TSPAN1, TSPAN3, TXNIP, VAMP8, VMO1, WFDC2

Column: media-6.xlsx-Sheet1-log2_fold_change_between_SARS-CoV-2_RNA_cells_high_positive_values_and_matched_bystander_cells_low_negative_values
Caption: as well as genes involved in antigen presentation via MHC class I (Figure 6C, **Supplementary Table 5**)
Genes (837): A4GALT, ABCA13, ABCC1, ABHD11, ABHD2, ABHD5, ABO, ACAA1, ACAT2, ACBD3, ACTB, ACTG1, ACTN4, ACTR3, ADGRF1, ADGRG1, ADH1C, ADIRF, ADNP, AEBP2, AFTPH, AHNAK, AHNAK2, AK2, AK9, AKAP13, AKR1C2, ALDH1A1, ALDH1A3, ALDH3A1, ALOX15, ANAPC13, ANAPC5, ANKRD11, ANKRD36, ANKS1A, ANO10, ANXA11, ANXA5, APRT, AQP3, AQP5, ARHGAP5, ARHGDIA, ARID4B, ARL3, ARPC5, ARRDC3, ASAH1, ASRGL1, ATAD2, ATF3, ATF6, ATG3, ATP12A, ATP2B1, ATP5F1D, ATP5MJ, ATP5PD, ATP6V0B, ATP6V1G1, ATXN2, AUTS2, B2M, B3GALT5, B3GNT5, B4GALT4, BACE2, BAG1, BAZ1A, BAZ1B, BCAR1, BEST1, BEST4, BICDL1, BLTP2, BMAL2, BMPR1B, BRD7, BRD8, BSPRY, BTAF1, BTN3A2, BUB3, C1orf116, C6orf132, C9orf78, CA12, CAB39, CABIN1, CACFD1, CALM3, CAMK1D, CAMLG, CANX, CAPN5, CAPZA2, CARS2, CBX3, CBX6, CCDC171, CCDC186, CCDC39, CCDC40, CCDC57, CCDC6, CCDC66, CCDC74A, CCDC80, CCN2, CCND1, CCNI, CCNO, CCP110, CCPG1, CCT7, CD200R1, CD24, CD59, CD63, CD74, CD82, CD99, CDC16, CDC5L, CDCP1, CDK2AP2, CDKN1A, CEACAM1, CEACAM5, CEACAM6, CEBPB, CEBPD, CELSR1, CEP104, CEP250, CEP83, CES2, CFAP210, CFAP263, CFAP36, CFAP69, CFB, CFD, CFH, CGN, CHCHD2, CHD1, CHD2, CHD4, CHP1, CIART, CIRBP, CIRSR, CLASRP, CLDN7, CLHC1, CLIP1, CLK2, CLOCK, CLU, CMPK1, CNTRL, COMMD2, COMT, COQ9, COX6B1, COX7B, COX8A, CPEB4, CPSF1, CREBBP, CRNN, CRYBG2, CSNK1D, CSRNP1, CTCF, CTSD, CTSH, CTSS, CYP1B1, CYTH1, DAAM1, DDIT4, DDR1, DDX17, DDX24, DDX3Y, DDX60, DDX60L, DEF8, DENND11, DENND2C, DIO2, DIS3, DNAAF8, DNAI1, DNAI2, DNAI4, DNAJC15, DNAJC21, DNAJC3, DNM2, DOCK1, DOCK5, DOCK6, DPM2, DPM3, DRC3, DSP, DUOX1, DUS1L, DUSP1, DUSP5, DYNC2H1, DZIP1, DZIP3, EAPP, EBP, ECI1, ECRG4, EEA1, EFCAB10, EFCAB12, EFHC2, EFHD2, EGR1, EIF2AK2, EIF3B, EIF3E, EIF4G2, EIF5, EIF5A, EIF6, ELF3, ELK3, EMP1, ENKUR, EPC1, EPHA2, EPN2, EPS8L1, EPS8L2, ERBB2, ERCC3, ERLEC1, ERMP1, ESRP1, EVI5, EWSR1, EZR, F2RL1, F3, FABP6, FAF2, FAM111A, FAM177A1, FAM216B, FAM219B, FAM3B, FASN, FAU, FCGBP, FDPS, FEM1A, FGFBP1, FLNB, FMO3, FOSL2, FOXA1, FOXJ1, FRMD4B, FUBP1, FUS, FXYD3, FYB2, GABRP, GAK, GALNT12, GALNT5, GAN, GBF1, GBP3, GBP5, GCHFR, GDI2, GFM2, GFUS, GLUL, GLYR1, GNAS, GNB2, GOLGA3, GON7, GORASP2, GPR162, GPRC5A, GRAMD2B, GRM7, GSR, GSTA2, GTF2A2, H2AZ1, H3-3B, HDAC9, HECTD4, HERC5, HES1, HES6, HINT1, HIVEP2, HK1, HLA-DPA1, HLA-DQB1, HLA-DRA, HLA-DRB1, HLA-DRB5, HLA-E, HM13, HMGB1, HMGCS1, HNRNPA1, HNRNPA2B1, HNRNPH3, HNRNPK, HSD17B13, HSPA1A, HSPA1B, HSPA9, HSPH1, HTATSF1, ID1, IER3, IFI16, IFI27, IFI44L, IFI6, IFIT2, IFIT3, IFITM1, IFITM3, IFNAR1, IGF2BP2, IGFBP3, IGFBP5, IL13RA1, IL1RN, IL6R, INSR, INTS3, IQCB1, IQGAP2, IRF1, IRF2BPL, IRS2, ISG15, ITGA6, ITPR1, ITPR3, JMY, KDM5C, KHSRP, KIF27, KLF4, KLF5, KLF6, KLK13, KPNA3, KRI1, KRT18, KRT19, KRT23, KRT24, KRT4, KRT6A, KRT7, KRT8, KTN1, LCN2, LCOR, LCORL, LDLR, LDLRAD1, LETM1, LGALS3, LGALS3BP, LGALS8, LIMA1, LMNA, LMO7, LMTK2, LPCAT4, LRP8, LRRC34, LRRC43, LRRC46, LRRC8A, LRRFIP1, LSM8, LTAP1, LUC7L3, LY6D, LY6E, MACC1, MAGI3, MAN2C1, MAP1B, MAP3K13, MAP3K8, MARVELD3, MCU, MDM4, MEA1, MED13L, MED15, MEF2A, MEPCE, METAP2, METTL5, MFN2, MINK1, MLEC, MLPH, MMACHC, MMP10, MPC1, MPRIP, MPV17L, MRFAP1L1, MROH1, MRPL3, MRPL41, MRPL49, MRPS26, MSH3, MSMB, MT-ATP6, MT-ATP8, MT-CO2, MT-CO3, MT-CYB, MT-ND1, MT-ND2, MT-ND3, MT-ND4, MT-ND5, MT-ND6, MT2A, MTDH, MTURN, MTUS1, MUC1, MUC21, MUC4, MUC5AC, MVK, MVP, MX1, MXD1, MYADM, MYCBP2, MYL6, MYO5B, MYOF, N4BP1, NAA50, NACA, NARF, NARS1, NAV2, NBEAL1, NCF2, NDFIP1, NDUFB7, NFIA, NFKBIA, NHERF2, NIPAL3, NISCH, NLRC5, NME7, NPEPPS, NQO1, NRBP1, NTN1, NTS, NUCKS1, NUCLEOLIN, NUDT3, NUP50, NWD1, OAS1, OAS3, OASL, OGFR, OGT, OMG, ORMDL1, OS9, OSBPL6, OTUD7B, OXTR, P4HB, PALLD, PARP14, PARP9, PCBP2, PCDH1, PDCD11, PDZD8, PEA15, PELP1, PER1, PER2, PER3, PERP, PEX16, PFKP, PGD, PGM2L1, PHB2, PHF3, PHIP, PHYKPL, PIGR, PIP, PITPNA, PITPNM1, PKN2, PKP3, PLAAT2, PLAT, PLCB4, PLCD3, PLEC, PLEKHA5, PLEKHM2, PLK2, PLSCR1, PNRC1, POLR2B, POMT2, POR, PPA1, PPARGC1A, PPARGC1B, PPIL6, PPL, PPP1CB, PPP1R10, PPP1R7, PPP4R2, PPP6R2, PPP6R3, PRDX6, PRKAR1A, PRPF8, PRR14L, PRRC2C, PRRG4, PRXL2A, PSCA, PSMB6, PSMD1, PSMD11, PSMD2, PSMD3, PSME3, PTBP3, PTGES2, PTMA, PTP4A1, PTP4A2, PTPN13, PTPN3, PTPRT, PUS1, PYGL, RAB14, RAB5IF, RAB9A, RABL2B, RABL6, RACK1, RAET1E, RALBP1, RAPGEFL1, RARRES1, RARRES2, RASEF, RASSF5, RBIS, RBM17, RBM19, RBM3, RBM33, RBP1, RDH10, REEP3, REEP5, RELCH, RHOA, RHOC, RHOV, RHPN2, RIOK3, RNF19A, RNF19B, RNF213, RNH1, RPL11, RPL27, RPL27A, RPL32, RPL36, RPL37, RPL37A, RPL6, RPL7L1, RPP38, RPS12, RPS13, RPS15, RPS15A, RPS19, RPS21, RPS24, RPS27, RPS27L, RPS4X, RPS4Y1, RPS6, RRAD, RSAD2, RSBN1L, RSL1D1, RSRC2, RSRP1, S100A10, S100A14, S100A4, S100A6, S100A9, S100P, SAA1, SAA2, SAFB, SAMD9, SAR1B, SCEL, SCGB1A1, SCO2, SDC4, SDCBP2, SEC14L3, SEL1L, SELENBP1, SELENOF, SENP6, SERINC2, SERPINB1, SERPINB2, SF3A1, SF3B2, SFN, SGK1, SH3GLB1, SLC12A6, SLC16A9, SLC25A24, SLC25A3, SLC25A36, SLC25A5, SLC26A2, SLC28A3, SLC2A1, SLC35A2, SLC37A1, SLC39A7, SLC44A4, SLC4A11, SLC4A1AP, SLC7A11, SLK, SLPI, SLU7, SMAD4, SMAP2, SMC4, SMIM5, SNAPC4, SNRNP200, SNX9, SPAG1, SPAG16, SPATS2L, SPEN, SPG21, SPINK5, SPINT1, SPINT2, SPMIP6, SPR, SPRR1B, SPRR2A, SPRR2D, SPRR2E, SPRR3, SPTSSA, SQSTM1, SRGAP3, SRRM2, SRSF7, SSBP4, SSR3, ST13, ST6GALNAC1, ST8SIA4, STARD10, STAT3, STK36, SUGT1, SUN1, SUPT6H, SWAP70, SYAP1, SYS1, SYT5, TACC2, TACSTD2, TAF7, TAGLN2, TBC1D8, TBC1D9B, TCEAL3, TCN1, TCP1, TDG, TEKT1, TENT5A, TES, TEX26, TFCP2L1, THOC2, TIMP2, TJP3, TLE5, TM9SF2, TMBIM1, TMEM106B, TMEM123, TMEM160, TMEM231, TMPRSS11D, TMPRSS2, TMPRSS4, TMT1A, TMX3, TNFAIP3, TNFRSF12A, TNFRSF21, TNFSF10, TNNI2, TNNI3, TNPO2, TOP1, TOR1AIP2, TP53BP1, TP53I11, TPPP3, TPT1, TRAP1, TRAPPC9, TRIM16, TRIM24, TRIM29, TRIM8, TRIP10, TRMT44, TSGA10, TSPAN1, TSPAN14, TSPAN15, TSR3, TTC9, TUBA1C, TUBB, TUBB4B, TXN, TXNIP, TXNL4A, TYMP, UBE2E1, UBE3A, UBP1, UBR4, UGCG, UGDH, UNC93B1, UPF3B, UQCR11, USP39, USP46, USP8, VCAN, VCF2, VCP, VRK2, VSIG2, WDR90, WFDC2, WFDC6, WNK1, XBP1, XRCC5, YARS1, YWHAE, ZBED1, ZBTB38, ZBTB4, ZBTB7A, ZC2HC1A, ZC3H15, ZCRB1, ZFAND5, ZFC3H1, ZFYVE16, ZFYVE21, ZKSCAN1, ZMIZ2, ZNF141, ZNF226, ZNF292, ZNF316, ZNF397, ZNF664, ZSCAN31

Column: media-4.xlsx-Basal_Cells-Unnamed_6
Genes (55): ACTG1, ADH1C, AGR2, ALDH1A1, ATF4, ATRX, B2M, CALM1, CD74, CDKN1A, CHL1, CHST9, CSDE1, CYP4B1, DDX5, EGR1, ELAPOR1, F3, FMO2, FN1, FOSB, GOLGB1, H3-3B, HLA-A, HLA-B, HLA-C, HLA-DRA, HLA-E, HSPA5, IFI27, IFITM3, JUND, KIF21A, KITLG, MCL1, MUC16, NEBL, NIBAN1, PIK3R3, PRRC2C, PSAP, S100A6, SERPINF1, SHISA5, SOCS3, SORL1, SYNE2, TNC, TSHZ2, TTC3, TUBB4B, UGT2A1, VMO1, XAF1, ZFP36

Column: media-4.xlsx-Ciliated_Cells_all-Unnamed_6
Genes (432): ABCA13, ABHD2, ABLIM1, ACACA, ACO2, AGPAT3, AGR2, AHNAK, AHNAK2, AHSA1, ALDH3A2, ALDH3B1, ALOX15, ANKRD36C, ANXA1, ANXA2, APBB1, ARF1, ARL3, ARLN, ARMC3, ARSD, ATF3, ATP2A2, ATP5F1B, ATP5F1E, ATP5IF1, ATP5MK, ATP6AP1, ATP6V0E1, ATP6V1D, ATXN7L3B, AZIN1, B2M, BAIAP2, BAIAP3, BASP1, BDH1, BTNL9, C11orf97, C3, CALM1, CALM2, CALR, CANX, CAPNS1, CAPS, CAPSL, CARS1, CAST, CC2D2A, CCDC170, CCDC33, CCDC69, CCDC80, CCN2, CCNI, CCT2, CCT3, CCT5, CCT6A, CCT7, CD164, CD24, CD59, CD74, CD9, CDHR3, CDKN1A, CDS1, CETN2, CFAP126, CFAP144, CFAP263, CFAP276, CFAP298, CFAP300, CFAP36, CFAP45, CFAP53, CFAP90, CFAP95, CHCHD10, CHST6, CIB1, CIBAR2, CIMAP3, CIMIP1, CKB, CLCN3, CLDN3, CLSTN1, CLXN, CNDP2, CNPY3, COBL, COPS9, COX4I1, COX5B, COX7A2, COX7B, COX7C, COX8A, COXFA4, CROCC2, CSDE1, CST3, CSTB, CTNNA1, CTSD, CYB561, CYB5A, CYP2S1, CYP4B1, CYSTM1, DAD1, DBI, DHCR24, DHRS9, DLEC1, DNAAF11, DNAJA1, DNAJA4, DNAJB1, DNAJB2, DNALI1, DNPH1, DPCD, DRC1, DRC10, DSTN, DYNC2I2, DYNLL1, DYNLRB2, DZIP3, ECRG4, EDF1, EEF2, EFCAB10, EIF1, EIF4G2, ELOB, ENAH, ENKUR, ENPP5, ENSA, ERG28, ERGIC3, ERICH5, ERP29, FAM216B, FAM229B, FAU, FDFT1, FKBP5, FRMPD2, FTH1, FTL, FXYD3, GADD45B, GAPDH, GBP3, GDE1, GDI2, GET1, GNAS, GOLM1, GON7, GPR162, GPX4, GSTA2, GSTP1, GUK1, H2AJ, H3-3B, HACD3, HDGF, HDLBP, HINT1, HLA-A, HLA-B, HLA-C, HLA-DPA1, HLA-DRA, HLA-DRB1, HLA-DRB5, HLA-E, HLA-F, HNRNPC, HNRNPF, HOATZ, HOMER2, HSBP1, HSP90AA1, HSP90AB1, HSP90B1, HSPA1B, HSPA4, HSPA5, HSPA8, HSPB1, HSPBP1, HSPD1, HSPH1, ICMT, IDH2, IFI27, IFI6, IFIT1, IFITM3, IFT22, IFT57, IGFBP2, IGFBP5, IK, IL5RA, INSIG1, IPO11, IQGAP1, ISG15, JPT2, JTB, JUN, KIF21A, KIF3B, KIF5B, KIF9, KLF6, KRT18, KRT19, KRT8, KTN1, LAMC2, LAP3, LCN2, LDHB, LDLR, LDLRAD1, LGALS3, LGALS3BP, LRP11, LRPAP1, LRRC10B, LRRC46, LRRC74B, LRTOMT, MAP1A, MAP6, MAPK8IP1, MBOAT7, METRN, MGAT5, MGLL, MID1IP1, MLEC, MORF4L2, MORN2, MORN5, MPC2, MPV17L, MRFAP1, MS4A8, MT2A, MTCH1, MUC15, MX1, MYL6, NAT14, NELL2, NFE2L1, NHERF1, NLRP1, NME5, NQO1, NUDC, NUPR1, NWD1, OAZ1, ODAD4, OMG, OSBPL6, OSCP1, P4HA2, P4HTM, PABPC1, PARK7, PBXIP1, PDCD6IP, PDIA6, PEBP1, PIERCE1, PKIG, PKM, PLEKHB1, PLPP2, POLR2I, POR, PPDPF, PPIL6, PPP1CB, PPP1R16A, PRDX6, PROM1, PSAP, PSCA, PSENEN, PSMB5, PSMB8, PSMC5, PSMD2, PTGES3, PTPRF, PTPRN2, PTPRT, PTTG1IP, RAB11FIP1, RAB36, RAC1, RBM3, RIBC1, RIBC2, ROPN1L, RSPH1, RSPH3, RSPH4A, RTN3, RTN4, RUVBL1, RUVBL2, S100A10, S100A11, S100A6, S100P, SAA1, SAA2, SAMHD1, SAP18, SARAF, SCGB2A1, SCO2, SEC62, SELENOW, SERF2, SERP1, SF3B2, SHROOM3, SKP1, SLAIN2, SLC27A2, SLC44A4, SLC7A2, SLFN5, SLPI, SMAP2, SMIM14, SMIM22, SNTN, SOD1, SPA17, SPAG6, SPATA18, SPATS2L, SPMIP6, SPR, SPTLC2, SQLE, SRI, SRP14, SSB, SSBP4, STAU1, STIP1, STK33, STOML3, STRBP, SYS1, TACSTD2, TAGLN2, TBC1D8, TCTN1, TEKT1, THRAP3, TIPE1, TLE5, TM9SF2, TMBIM6, TMEM190, TMEM59, TMSB10, TMT1A, TMX4, TNFAIP2, TNFSF10, TPPP3, TPRG1L, TPT1, TSC22D1, TSC22D3, TSPAN1, TSPAN3, TSTD1, TUBA1A, TUBA4B, TUBB4B, TUFM, TXLNB, TYMP, UBA52, UBB, UBC, UBE2H, UBL5, UBXN10, UCP2, UFC1, UGDH, UPF1, UQCR10, UQCR11, UQCRQ, VAMP8, VCP, VWA3B, WFDC2, XAF1, XBP1, YWHAB, YWHAE, ZMAT2, ZMYND10, ZNF106, ZNF664

Column: media-4.xlsx-Developing_Ciliated_Cells-Unnamed_6
Genes (128): ABLIM1, ACTB, ACTG1, AGR2, ALCAM, ANXA1, ANXA2, AQP3, ATF3, ATP1B1, ATP5F1E, ATP5MG, BPIFA1, CALM1, CALM2, CANX, CAPN2, CAST, CD55, CD63, CD74, CDKN1A, CLDN4, CLINT1, COX4I1, COX6A1, COX6C, COX7A2, COX7B, COX7C, COXFA4, COXFA4L3, CSTB, CXCL8, DNAH5, DNAJB1, DSTN, DUSP1, EIF1, ELF3, EZR, F3, FOS, FTH1, FTL, GAPDH, GBP1, GDF15, GLUL, GSTA2, H1-0, H3-3B, HEBP2, HES1, HLA-A, HLA-B, HLA-C, HLA-E, HSP90AA1, HSP90AB1, HSP90B1, HSPA1A, HSPA5, HSPA8, HSPB1, HSPH1, IFI27, IFI6, IRF1, ITGB8, JUN, KLF6, KRT17, KRT18, KRT19, KRT23, KRT7, KRT8, LCN2, LGALS3, MACC1, MAL2, MUC1, MYL12A, MYL6, NCOA7, NFKBIA, PABPC1, PARP14, PKM, PPP1CB, PPP1R15A, PSAP, PSCA, RAB11FIP1, RND3, S100A10, S100A11, S100A14, S100A2, S100A4, S100A6, S100P, SAA1, SAA2, SAT1, SERF2, SKP1, SLPI, SOD2, SPATS2L, SPTBN1, SQSTM1, TACSTD2, TM4SF1, TMEM190, TMSB10, TMSB4X, TNFAIP3, TPM4, TPT1, TXN, UBC, UQCR11, UQCRQ, WFDC2, YWHAE, YWHAZ
